Paper: PMC7193721
Gene lists read by software from the paper's tables and supplementary files (Rummagene). Names were converted to human gene symbols, whatever the organism studied; row order is not kept.

Column: fgene-11-00342.nxml--Parameters
Caption: DTYMK, IGF2BP3, KIF2C, and TRIP13 genes having higher hazard ratios (HRs) and lower P-values (**Table 3**)  Univariate analysis of overall survival in TCGAAgeGenderGradeStageTBIRC5FOXM1CENPAKIF4ADTYMKPRC1IGF2BP3KIF2CTRIP13TPX2
Genes (11): TBXT, IGF2BP3, BIRC5, PRC1, KIF4A, TRIP13, KIF2C, FOXM1, DTYMK, TPX2, CENPA
